Paper: PMC10290662
Gene lists read by software from the paper's tables and supplementary files (Rummagene). Names were converted to human gene symbols, whatever the organism studied; row order is not kept.

Column: 41598_2023_37476_MOESM4_ESM.docx-0-Marker
Caption: CA as described25. All antibodies used for flow cytometry are listed in supplemental Table **S1**  Supplementary Table S1
Genes (8): CD4, CD80, CD86, IFNA1, IL1B, IL7R, SELL, TNF
